Source: Rummagene, which extracts columns of genes from supplementary tables. Genes are given as human symbols even where the study used another organism, and not in the table's order.

Genes (6): TP53 KRAS SMAD4 CDKN2A BRCA2 BRCA1
Column: cells-09-00227.nxml--Target

Paper: PMC7016771
